Paper: PMC10759533
Source: Rummagene, which extracts columns of genes from supplementary tables. Genes are given as human symbols even where the study used another organism, and not in the table's order.

Column: 12884_2023_Article_6210.nxml--Gene_Name
Caption: selected some genes highly likely to be associated with PCOS in this family (Table **6**)  List of SNP candidate susceptibility genes screened outDGAT1EHMT1KDRLAMTOR1SEC13SETD2TGF-β1
Genes (6): DGAT1, EHMT1, KDR, LAMTOR1, SEC13, SETD2

Column: 12884_2023_6210_MOESM3_ESM.xlsx-Supplementary_Table_S2-Unnamed_7
Caption: disease, fibrosarcoma, antiphospholipid syndrome, skin atrophy, otosclerosis, and osteogenesis (Fig. 2C and Supplementary Table **S3**)  Supplementary Material 3
Genes (28): ABCA1, ANAPC1, BCR, CCNT2, CEL, CHST14, COL1A1, COX18, CYP4F2, DDC, DGAT1, DNAH12, EHMT1, HNRNPU, KDR, MYO1D, NOTCH3, OR2T33, PIPOX, SCN4B, SEC13, SERPINB2, TG, TOP3B, TREX1, VPS16, WNT11, ZNF264
